Source: Rummagene, which extracts columns of genes from supplementary tables. Genes are given as human symbols even where the study used another organism, and not in the table's order.

Genes (6): CARS1 CASR GCKR DGKD CYP24A1 GATA3
Column: pgen.1003796.s018.docx-0-Unnamed_3; pgen.1003796.s012.docx-0-
Caption: **Table S10**  Association of replicated serum calcium loci in other ethnic groups. Chr, chromosome. Position, position on build 36. A1, allele 1 (effect allele). A2, allele 2. Freq A1, frequency of allele 1. Effect A1, regression coefficient for the A1 allele. SE, standard error. NA, not available.(DOCX)  Click here for additional data file

Genes (25): CASR KCNQ1 FNDC4 KRTCAP3 PPM1G CYP24A1 SPATA31H1 BCAS1 GCKR UCN DGKH MRGPRG ZNF512 CCDC121 GATA3 CARS1 SAG GTF3C2 VWA8 CDKN1C DGKD MPV17 DNAJC5G SUPT7L ATG16L1
Column: pgen.1003796.s017.docx-0-Gene
Caption: **Table S9**  OMIM disorders associated with the genes located within the replicated loci. This table includes all Mendelian disorders or other types of genetic disorders included in the OMIM database described for each gene located within ±250 kb of any of the six new loci and for CASR.(DOCX)  Click here for additional data file

Genes (36): NAP1L4 ARID1B SLC34A1 GCKR DGKD CRCP ASL VWA8 PARP9 KPNA1 RGS14 CYP24A1 SLC4A1AP FNDC4 PPM1G CSTA WDR81 FAM162A VKORC1L1 USP10 ME3 PYGB TPST1 NRBP1 KCTD7 DTX3L WDR5B ZNF513 CASR IFT172 EIF2B4 SNX17 GUSB MIX23 CARS1 GTF3C2
Column: pgen.1003796.s011.docx-0-InRefGene
Caption: **Table S3**  SNPs with P value<5*E-05 for uncorrected calcium in Europeans (discovery). Chr, chromosome. Position, position on build 36. A1, allele 1 (effect allele). A2, allele 2. Freq A1, frequency of allele 1. InRefGen, gene symbol if SNP is located within a specific gene.(DOCX)  Click here for additional data file

Genes (15): CSTA KPNA1 VKORC1L1 TPST1 NAP1L4 PARP9 WDR5B GUSB CRCP CARS1 FAM162A CASR MIX23 DGKD ASL
Column: pgen.1003796.s013.docx-0-InRefGene
Caption: **Table S5**  Genome-wide significant loci for corrected calcium in Europeans (discovery). Chr, chromosome. Position, position on build 36. A1, allele 1 (effect allele). A2, allele 2. Freq A1, frequency of allele 1. InRefGen, gene symbol if SNP is located within a specific gene.(DOCX)  Click here for additional data file

Genes (32): KCNQ1 MRGPRG MPV17 PPM1G VWA8 CDKN1C CYP24A1 DGKH PHLDA2 CCDC121 DNAJC5G BCAS1 KRTCAP3 NAP1L4 ZNF512 CASR GCKR UCN GATA3 USP40 ATG16L1 GTF3C2 SPATA31H1 DGKD OSBPL5 PFDN4 SLC67A1 FNDC4 CARS1 INPP5D SUPT7L SAG
Column: pgen.1003796.s016.docx-0-Gene
Caption: **Table S8**  Gene Ontology classification (AmiGo). Data are GO numbers, ontology and mechanism/location from the AmiGo 1.8 gene ontology database for each gene located within ±250 kb of the seven replicated SNPs, including rs1801725 (CASR).(DOCX)  Click here for additional data file

Paper: PMC3778004
